Source: Rummagene, which extracts columns of genes from supplementary tables. Genes are given as human symbols even where the study used another organism, and not in the table's order.

Genes (7): WDR62 MCPH1 ASPM CPAP STIL CDK5RAP2 CEP152
Column: 1471-2148-14-120-S2.xlsx-Table_S2-Table_S2_branch_and_clade_model_tests_for_diversifying_selection
Caption: models allow dN/dS to vary across branches in the phylogeny but not across sites [3**2**]  Additional file 2: Table S1Accession IDs and phenotypic data. Table S2. branch and clade model tests for diversifying selection. Table S3. Linking molecular and phenotypic evolution  Click here for file

Paper: PMC4055943
